Paper: PMC2775942
Gene lists read by software from the paper's tables and supplementary files (Rummagene). Names were converted to human gene symbols, whatever the organism studied; row order is not kept.

Column: pone.0007906.s008.xls-MS_detected_T_proteins0vs48-Gene_Symbol
Caption: **Table S6**  (1.37 MB XLS)  Click here for additional data file
Genes (1451): SDR39U1, ARHGEF18, GBP3, GAK, SMARCC2, GTPBP4, SNRPF, HMOX2, CTSC, RPF2, KLC1, PPWD1, DHX30, EPB41, TAPBP, CAT, IFI35, FBP1, HSPD1, CYFIP1, RFC4, PA2G4, CAMK4, RPS4Y1, SCAF1, FYN, IL4I1, GATD3, PPP1R7, GEMIN4, SCAMP3, ERAP1, PPP2R1B, RPS6KA5, BIN2, PLEKHG1, CSRP1, ACO2, YBX3, DBNL, EIF4G2, COMT, SPN, GMFG, ARIH1, EIF3H, KPNA4, TNIK, TWF1, DCTN2, PDS5B, PEBP1, INPP4B, ISOC1, RPS6KA3, THEMIS2, XPOT, POLA2, RAB1A, ATP2A2, ITGB3, CLTC, FLNA, BID, TTC1, GCDH, DPP7, HADHA, NOC3L, SNRNP70, NECAP2, PSMD13, ACTN1, EEF1E1, H2BC14, SHMT1, TRIP6, PSMD2, G3BP1, PLG, PPP1CA, VIM, SF3A1, CD8A, SKAP1, DCTPP1, TMOD3, S100A10, AGAP2, ACTR3, THOC6, NANS, MSH2, WDR3, H2BC5, TPP1, CCT2, NDUFA13, PLEK, CALM1, SMARCE1, UGP2, SAMHD1, GLRX, PTPA, ANXA11, DAZAP1, FGA, CAPRIN1, APRT, PHIP, RASA3, MKI67, SYNE1, LTA, FLOT1, PRRC2C, ZC3H14, EIF3K, RBBP6, LAMTOR5, TOP2A, DNAJC11, NCOA5, XPO1, POLR2G, EEF1D, UHRF1, SOD1, PSMD6, CLPX, AKR7A2, SEC23B, ALDH5A1, NUCB2, FMNL1, UBE2L3, LONP1, TNFAIP3, YTHDF2, ATP5PB, TRMT1, PRF1, CD247, H2AC6, FABP5, PDIA3, METTL3, ITGAL, MRPL27, PSMA6, RPL37A, CHD8, SEC22B, DNAJA1, RAD21, TRADD, OAZ3, CWF19L2, COPS5, NCKAP1L, POP1, OSTF1, GIMAP1, H1-3, S100A9, ILKAP, RPL17, TFRC, PIK3CD, RTRAF, MRPL12, TMEM33, TSLIG3A, MSN, PPA2, BTF3, RPS11, UBTF, CTSD, SPTAN1, ASNS, FHL1, TPP2, MTOR, RAB7A, EEF1A2, FLAD1, H2AZ1, SRP54, SEPTIN10, HSPA9, MAPK3, KPNA2, PACS1, EMG1, ERBIN, LRCH4, MMS19, GLS, NDUFS7, CSNK2A2, DHX38, DDX54, SART3, PITPNB, ANKRD44, PRDX1, RALA, PDIA6, KPNB1, RCSD1, ELF1, ARF3, PCK2, NIBAN1, MAP4K2, PYCR1, TRAP1, ACOT1, UBA1, NAP1L1, SCAF8, ARHGEF6, UBR5, PRCC, SYNE3, TSG101, TUBB6, PGLS, ANXA2, ARPC1B, RPS6KA1, PRMT5, FHOD1, CAPNS1, SEC24C, AIMP2, GLG1, RASGRP2, RAB10, VBP1, PCBP1, CAPZA2, PSMB7, TUBGCP3, SRSF2, DNAJA3, GIT2, AKAP13, U2SURP, EPN1, CNPY3, HNRNPA3, FERMT3, PDLIM1, ASCC3, CAVIN2, STAT5B, ME2, COASY, GOLGA4, SCRIB, SMARCD2, IPO7, EIF3E, PABPN1, MYO1G, CSTB, KYAT1, GOT1, PLS1, NASP, SEPTIN7, MRPL50, TUBB, COPE, GRK6, CEP41, UBA5, LSM14A, PTRH2, NEU1, PPID, RBM8A, BKGD, HMGN2, APOOL, SLC25A5, PPM1F, PUM3, MECP2, EIF4A2, DDX21, XPO7, CARHSP1, RSL1D1, YWHAZ, CAPN2, RPL26L1, WARS1, CCT6B, TECR, RCL1, GNAS, PAXX, ADNP, ECHS1, NHERF1, RGS10, PNO1, EIF4A3, MRPL17, PGM2, IDH1, PUS1, PPP2R5D, YARS1, STOML2, IQGAP1, NUP35, PHC3, H4C1, MACROH2A1, TPD52L2, RPN1, NOC4L, TMEM109, PRKDC, PPIL1, RPL10A, ARHGAP17, PHPT1, GOLPH3, ASMTL, USP7, CENPB, AAAS, TSFM, IPO4, CNBP, LDHA, ADPGK, EVL, POLD1, PPP1R8, PKLR, BCL2, THUMPD1, EIF3J, GDI2, UFC1, HNRNPH2, NSUN2, FNBP1, DDI2, CNOT3, POLR1C, TBL3, EXOSC5, OGT, BIRC6, PIK3R1, PRKCB, AP3D1, TMX4, GATD1, CYRIB, ACTN4, ATP5F1B, HAGH, ENO2, TARS1, GBP2, HNRNPF, TERF2IP, REL, CHMP5, PSMC2, SNW1, ASH2L, MYH7B, U2AF2, POLR2J, RPL32, NAT10, PDCD4, NRF1, APOLD1, DOCK5, POLR2E, PTGES2, LPCAT1, KPNA3, EIF3B, LHPP, DOCK11, BOP1, TRAF3IP3, AGA, RELA, MCM6, PSMC4, COPB1, TMED10, RPL27A, ASPSCR1, ECHDC1, UAP1, COX4I1, PELP1, TEX10, PHB1, CASP8, SMC4, IDS, BCL11B, SGPL1, HSPH1, TUBA1A, EDC3, OGDH, HBA1, MBD1, RANBP1, SLC25A22, LAGE3, EIF4E, NUBP2, GPI, CLNS1A, SH3BP1, MCTS1, CHD5, GAPVD1, CREB1, WDR44, FNIP1, AARSD1, CCT6A, LSM6, ANK3, NME1, SFXN1, ZAP70, TYMS, ATAD3B, PSMC1, DHFR, RTCA, SNX3, SLCO5A1, MACF1, TIMM13, TM9SF3, PPP1R12A, RPS16, CAST, RNF213, EPRS1, APMAP, ARF4, SEC31A, PLRG1, BRD2, MBP, DEF6, PIP4K2A, HNRNPK, HYOU1, CLINT1, PPP1R10, CLN5, SIPA1, APOC3, MFAP1, WNK1, HDHD3, TMEM43, CAD, H2BC3, PRDX3, NT5C, SQOR, EDARADD, EIF6, HDGF, DPM1, RPL3, SRI, ATP5F1D, CGGBP1, SNX2, RRP12, IMP4, SP100, DENR, CIAPIN1, H2AC11, SPTBN1, GIMAP7, A2M, CCT8, SAFB, SUPT5H, SNX6, TMSB10, ANXA10, TMA7, MTHFD1, CTPS1, CD3E, HNRNPLL, AIFM1, PDCD11, CARS1, FKBP11, ACLY, DOCK9, CTH, TAOK3, ZNF512, GZMH, RPL4, GIMAP4, SLC39A14, TES, PPP6C, ROCK2, CRKL, PHYHD1, MRPS7, FTSJ3, RHOG, RSF1, INTS3, FXR2, SUB1, TRIM22, RPS20, GZMM, GRWD1, P4HB, HSPA14, PDK3, DSTN, COX5B, ADH5, ABI1, ABCF2, GPX1, CPT1A, NPM3, GTF2F1, SH3BGRL, DOCK2, RPL8, HK2, MPO, UBA3, TSR1, PRKACB, NPC2, GRSF1, MTHFD2, RPL36A, CD69, HNRNPUL1, ARID1A, CAPN1, GAR1, ELOC, CARD8, RAB27A, ATP5F1A, DYNC1I2, ARF1, P4HA1, CSTF2, KPNA6, SNX12, GTPBP1, ATP1A1, DUT, DDX17, RPS4X, COPG1, ANXA4, MRPS31, MMRN1, DNMT1, CSTF1, LMNB1, CTCF, RPL11, SLC1A5, AK3, SSRP1, TMPO, RPS4Y2, PCNA, SEC13, PTK2B, AAK1, H2BC12, EIF5A, RPS21, BRPF1, RPLP0, EP400, CAMK2B, SERPINH1, IKZF3, MTHFD1L, ISG15, DRAP1, NIFK, PRPSAP2, FLYWCH2, MDH1, EIF4H, ADD1, CD5, HDDC3, EIF1, GMIP, LSM4, ACADSB, MYH9, PPAT, NUP54, OSBPL8, RUFY1, PES1, DNPH1, RAB21, FLNB, H1-2, GLOD4, OAS3, PNPO, ATP5F1C, CDKN1B, S100A8, ARFGAP3, HDAC1, CAMK2D, HDAC7, TIA1, SLC25A6, NFKB2, FOXP1, TUBB4B, SUPT16H, LRRC59, VDAC2, RPS3A, STK10, KYAT3, NOLC1, CFL2, TTC4, USP19, KGD4, NPLOC4, PYCR2, TUBB3, FAM107B, KPNA1, EEF1G, ANXA6, SAR1B, GRAP2, PZP, NUP153, LIG1, PCYT1A, PRPF40A, OAS2, CNN2, NXF1, TBC1D10C, EIF4A1, PPP6R3, GNL3, BRAT1, ATF7IP, EIF2S3, CBR3, ARRB1, HSD17B10, VARS1, CLIP1, NAAA, CLK3, PKM, GNAQ, SEC24B, G3BP2, TRAT1, GSTM1, PHB2, HNRNPR, H2BC13, PUF60, ZCCHC8, SYNCRIP, MRPS22, PLAA, ATP5MG, QRICH1, MIX23, CASP1, STAT3, HCLS1, DIAPH1, F11R, NOSIP, CARMIL2, ATG5, EFHD2, DOCK8, CETN2, TALDO1, TOM1, TSC22D4, HUWE1, ATAD2, CELF2, NDUFV3, EIF5, PLEC, AFG3L2, KDM3B, MCCC2, SF3A2, HNRNPH1, RNASET2, ITGB1, RPL35, TIMM44, DNAJC7, MYBBP1A, CISD2, RAD50, MCM3, ABCD3, PRCP, H2BC18, MOB1A, DGKZ, PDHA1, RIPK1, DECR1, MAP1S, KRI1, CAPZA1, FLOT2, TTLL3, HIRIP3, DIMT1, ITGA2B, MYG1, IFI16, SCYL1, CRTC3, CALR, MCMBP, NEFM, ACAT2, EIF1AX, PRDX5, BRIX1, HRAS, HSPA4, APEH, SCAF11, CD81, TNPO1, WDR74, CALD1, ESYT1, PNKP, WDR36, SF3B5, OLA1, PSMC3, TXNDC12, ALB, REXO4, DCPS, H2BC21, APEX1, PRP4K, H1-5, NUP93, IL16, ITGAM, DDAH2, LGALS3, DAP3, H1-4, FYB1, ALDH9A1, SERPINC1, ATP2B4, GART, SERPINB1, DNAJC9, PRKCA, LARP1, RPS15A, PHF3, H1-10, PML, HSPA1A, SUMO3, HIBADH, EEF2, DCAF13, C9orf78, F13A1, TOMM34, KRT5, PPP3CA, NDUFA7, SEBOX, CYLD, H2BC9, ARAP1, GCN1, NOL6, DDX46, BMS1, PSAT1, PSMF1, CYC1, EIF3I, HNRNPAB, PXN, TICAM2, PGM1, TPD52, MAT2B, RPS7, RANGAP1, GZMK, NUP205, BCCIP, ARFGAP1, RAB18, FLI1, TRMT1L, GLUD1, XPNPEP1, AGL, NUMA1, GALK1, ZYX, MX2, HSPBP1, RPS10, TPM1, IMMT, PSME3, FXR1, EPS15L1, SERPINB6, MYL6, NHP2, CFDP1, TOR1A, PEA15, CBX5, PPIA, SLIRP, STIP1, PFDN5, BZW1, PGD, MYO1F, ANXA1, VCL, CLIC1, RAP1A, ADK, ANKHD1, CCDC88B, EXOSC10, PSPC1, PFDN6, MECOM, GSTK1, KIF2A, CLASP2, ETF1, SAMM50, EMC1, RASA2, ARFGEF1, TXNDC17, PPBP, GRK2, SEC61A1, PRKCD, LUC7L, PSMB2, IMPDH2, COX6B1, THBS1, RRM1, ASAH1, SASH3, ACAP1, KDM2A, PTPRC, H2BC11, EEF1B2, NDUFB9, PSMD12, RPL34, PRMT1, TRIR, BABAM1, HDGFL3, IGL, SAMD9, RPA1, MYO18A, ACADS, TUBA8, NMD3, MEMO1, GMFB, PTGES3, ARHGAP45, SCAF4, PSMB4, FASN, CLIC3, TPT1, RGS14, GBA1, AKNA, IDH2, RAB1B, PFAS, FAM162A, GUSB, INPPL1, HSPA5, INPP4A, PPA1, PSIP1, TPM4, DTX3L, ISOC2, HP1BP3, TUBG1, TPM3, ACTB, ACTR2, GSDMD, VPS4B, VAT1, RIGI, PSME1, SPTB, ANKZF1, PTPN6, XPC, LDHB, SDF2L1, RUVBL1, NDUFB4, DEK, WDR12, CCDC86, DPYSL2, RPL35A, RPL12, TUBA1C, TOMM40, ABCF1, DES, SH2D1A, SRSF4, RPL10, PPP1R14B, CZIB, LMNB2, HMGCS1, SHMT2, LIME1, TF, VDAC1, SMC3, HBB, DDX52, NEB, XPO5, FEN1, BYSL, DDX56, LSP1, ANKFY1, KRAS, UBAP2L, SCRN1, CHMP7, CAMK2G, AHSA1, NOP10, APBB1IP, CCT7, RPL7, MAN2C1, EEF1A1, CORO7, CMAS, TOP2B, HSPA2, MPHOSPH10, HOOK3, GMPS, IKBKG, BIN1, ARHGDIB, LCK, TRIM21, RPN2, ATP2A3, FDPS, MSH6, MCM2, CDC27, NCAPD2, NUDT21, ELAC2, ACTA1, FLNC, CSK, RRP9, TRAF1, DENND1C, RPL31, FGG, VPS13C, NAXE, TRMT10C, DOK2, EIF3L, PAICS, GBP1, ACAP2, OXSR1, FGB, EDC4, EIF3M, PEDS1, ARHGAP9, TCF7, TOMM70, RPL9, SNRPC, ACSL4, NDRG1, GNAI2, H2AC1, DCP1A, PPP2R5C, GALT, GMPPA, LARS1, SH3GLB1, EHD1, RAP1GDS1, AARS1, UTP4, ZFR, LMNA, SH2D2A, RBM39, TGFB1I1, LCP1, ILF2, UBAP2, BLVRB, GNL2, PHGDH, DPYD, HCFC1, MCM5, LSM7, IMPDH1, STAG1, TAF15, HPRT1, ACSF3, WDR46, DDX3Y, ITGA2, HLA-A, RANBP6, LUC7L3, ZC3H18, ZNF638, TLN1, USP10, RARS1, ARPC5L, MANF, NKTR, PFN1, UBE3C, GIGYF2, LMAN1, CRYZ, HLA-F, CCT4, UBA7, RPS24, GORASP2, PURA, DSP, CRLF3, USO1, GP5, TUBB2B, SNRPB, ACO1, GIMAP5, ALDOC, MNAT1, BLOC1S5, PRKAR2A, PFKP, CPSF2, ATXN2L, SNX9, CHD3, UBXN6, STXBP3, GET3, SGTA, VAV1, RPS2, CSE1L, HMGB2, EIF4G1, H1-6, WASF2, SUGT1, PGAM2, KIF21B, ALDOA, BCAS3, PABPC5, ARHGAP25, PRDM10, PAF1, NDUFS6, STRAP, RASSF2, SDCBP, ARPP19, ARHGEF1, TARDBP, LRRC40, ZZEF1, PPOX, LRPPRC, SF3B2, THADA, API5, PRRC2A, USP4, TK1, PCBP2, SQSTM1, PSMD11, SURF4, KRR1, GFM1, RPLP2, SNRPG, COPS4, FTH1, LAG3, USP39, LAP3, ALDH6A1, HSP90AB1, FKBP4, PABPC4, MTX2, OTUB1, AFP, TUBA4A, AHNAK, RPS3, PSMA4, COL11A2, AP1G1, UMPS, RPIA, RDH11, TKFC, ATP5PD, TMCO1, RNF20, ZNF598, SF3B3, SH3BGRL3, POLR1A, KARS1, HMGA1, CHCHD2, THOC3, LSM2, GC, RAB8B, PTBP3, TOR1AIP1, PGAM1, EPHX2, PGRMC2, NUP155, ITIH2, REPS1, PLIN3, ANP32A, NIPSNAP2, ITGB2, SLTM, TRRAP, PTPRCAP, SERPINB9, RBM25, CARM1, GLRX3, ARPC5, CCT3, SRPRA, UBE2V2, IARS2, STK3, SRP68, HACL2, MCM7, PTPN1, TXNL1, PPIL3, UBLCP1, CHAMP1, NIT1, GPS1, MDH2, MAPRE2, ENO1, ADD3, DDX20, POSTN, HNRNPA1, BCKDHB, NFKB1, ATP5MF, PDLIM2, EIF5B, YTHDC2, ZC3H11A, LRRFIP2, BCLAF1, DDX50, UNC45A, DDX5, RNPEP, LIMD2, HSDL2, RPL18A, LIMA1, HSP90AA1, SUN2, CNDP2, CAB39, GSPT1, MOB1B, GSTP1, SRM, PRPF8, NT5DC1, COX5A, NDUFB10, MIF, CAPG, HSPA8, TACC3, INPP5D, WAS, EHD4, LTA4H, IQGAP2, NSFL1C, GNPDA1, MYH14, PPP5C, NAPA, LCP2, NUDC, PPP1R18, BCAS2, IDH3G, CDC42, PARP1, JUNB, PNPLA6, CAP1, ARPC3, SGSH, NAA50, MAN2B1, SMC1A, SRPRB, RUVBL2, NCK1, BROX, ANXA5, MDN1, ARL6IP5, ADRM1, EIF2S2, S100A4, PFDN4, ALDH18A1, NSUN5, BLVRA, TKT, WDR82, DDX19A, SUCLG1, CCT5, RFC5, NAA10, ECPAS, SEC16A, ENO3, MYH11, DARS1, MGMT, BCAT2, SLC25A24, CISD1, CPNE1, AGO3, CTSW, PF4, TRIP12, EFTUD2, SIT1, PPP6R1, ATIC, HACD3, HSPB1, PPP2CB, RBM28, OPTN, PYCARD, GLYR1, RPS13, DDX18, PPIF, NUP43, THYN1, RAP1B, NDUFA10, STK4, NOB1, DBR1, MRPL37, RPS8, SLC2A3, ETS1, TRNT1, SH3KBP1, TATDN1, UTP14A, SBF1, RPRD2, PCIF1, EZH2, SNRPE, SCAMP2, TRIM28, BAG6, PSMC5, LBR, GZMB, MCM4, HEXB, TCOF1, RPL30, CCAR2, NARS1, CFL1, PTCD3, MPI, BPNT2, PSMD1, DDRGK1, GSN, IARS1, ACTG1, PQBP1, IRF4, DNAJA2, EDF1, EIF1B, ACP1, AIMP1, PEF1, ELP2, RAN, NAMPT, RPS27A, PGK2, DYNLL1, NFATC2, MAPK14, MFF, STAU1, ERAP2, PPP1CB, HAT1, SLC3A2, SLFN5, INTS4, RPL13A, EIF3F, RPS6, DDX3X, PKN1, STIM1, IDI1, CEBPZ, RPL18, TSLIG2, SETDB1, PYM1, PSAP, NOC2L, SRSF6

Column: pone.0007906.s008.xls-0vs48_AS_CE_Proscripts_T_cells-Proscript
Caption: **Table S6**  (1.37 MB XLS)  Click here for additional data file
Genes (231): ADPGK, PNKP, STK10, WAS, COASY, IDH3G, AIMP1, MTOR, PPP6R3, CCT3, NT5DC1, GIGYF2, RAB10, CHD5, SRP68, MAP1S, PSMD2, GLYR1, SLC25A24, SIT1, REPS1, HNRNPLL, GFM1, MAPK3, TOM1, GSN, WDR46, STXBP3, NCOA5, NIBAN1, LSP1, NDUFV3, BCLAF1, NDUFA10, FLNB, SNX12, EP400, POLR1A, COX4I1, GATD3, ARHGAP17, ARHGAP45, MECP2, FOXP1, EDC4, STRAP, GRK2, NSFL1C, PPP2R1B, ASH2L, RASA3, EEF1A1, OGDH, EFHD2, HSPBP1, HSD17B10, ATP2B4, SMARCA2, ARAP1, SNRNP70, PKN1, PPP6R1, ACO1, HLA-F, DDX46, CAPNS1, MAPRE2, CTCF, RASSF2, RBM8A, MX2, ACADSB, BTF3, ABI1, TAOK3, NKTR, PNPLA6, COPE, PSMF1, F11R, CTSC, MPI, EMG1, RBBP6, PRKCD, PCIF1, TMOD3, RPL37A, EIF1, TBL3, GRWD1, PDCD4, KLC1, MCCC2, CAST, GLOD4, THOC3, PSME3, ASMTL, AGL, TRIM22, PML, CALM1, DOCK11, RBM39, MBD1, SLC2A3, CNDP2, UBE3C, OPTN, PSPC1, SCYL1, SCRIB, SYNCRIP, ZYX, IKZF3, VCL, REXO4, MRPL27, FABP5, BABAM1, KDM2A, CIAPIN1, SQSTM1, CFL2, SRPRA, FXR1, PTPN1, GBP3, KDM3B, CSK, LRRC59, ANXA4, IDH1, SYNE3, DPP7, COX6B1, ENO3, RPS8, RAB21, PABPN1, GET3, MYL6, RPS16, PTPA, SNX3, TRAF3IP3, HIBADH, PQBP1, EIF1AX, ANKFY1, NOSIP, SNX6, ITGB3, TPP2, TMEM33, GORASP2, HCFC1, UBAP2, EVL, KARS1, RAB18, CAMK2G, ATAD3B, TUBA1A, ELF1, ERBIN, CARD8, RBM28, PSIP1, ARPC5, RNF20, GPS1, CALR, MFF, RUFY1, SAMM50, FNIP1, SRSF6, HP1BP3, ZAP70, LSM14A, RRP12, SAFB, RAP1GDS1, PPP2R5C, NDRG1, MYH9, IMPDH1, NSUN5, RPL17, TARDBP, ARHGEF1, ATG5, ACAP1, IDS, CALD1, TOR1AIP1, PRKCB, NPLOC4, DDX20, FKBP11, TALDO1, INPPL1, VAT1, GPX1, SMARCC2, NXF1, EIF5, ADH5, MYH11, IFI16, MAN2B1, CDC42, MYBBP1A, GLG1, TPM3, DHX30, PAF1, FMNL1, TRMT1, CELF2, POLR2G, BROX, HNRNPH1, RPL4, EIF4H, HRAS, DDX54, APEH, ARFGAP3

Column: pone.0007906.s008.xls-0vs48_AS_DE_proscripts_T_cell-Proscript
Caption: **Table S6**  (1.37 MB XLS)  Click here for additional data file
Genes (189): TSFM, PCK2, SRPRB, COPS5, LTA, ZCCHC8, CEP41, PPIF, TSLIG3A, DENR, PSMD13, ZNF598, VDAC2, MRPL12, GALK1, PRDX1, UHRF1, CSTF2, H2AC6, MYG1, APOOL, DPM1, PDHA1, ITGA2, PFAS, PPP2CB, IMP4, SRM, PPP1R10, PLAA, GNAS, EDC3, H2AZ2, AIFM1, ABCF2, NOP10, ASMTL, CYFIP1, RUVBL1, XPO7, TPD52, DCTPP1, TOMM40, SGTA, PES1, HSPB1, TRIP6, HSPA14, SH2D2A, MTX2, ETF1, AIMP2, DCAF13, SUCLG1, RPL26L1, MAT2B, HMGA1, PPP2R5D, FABP5, SNW1, RRP9, RCL1, TACC3, LSM4, EXOSC5, NUP35, PLIN3, TUBG1, PRPSAP2, EIF5A, LAG3, ZC3H14, DNAJC11, PHPT1, RAB21, BCCIP, EDARADD, BRIX1, PPIL1, RPIA, NANS, SHMT1, VBP1, PRKAR2A, FEN1, RANBP1, GMFB, EHD4, GNPDA1, GAR1, RNPEP, BMS1, TRNT1, ABCF1, DCPS, POLR2E, DNAJA3, THOC6, ACP1, SLC39A14, PPIL3, PYCR1, YWHAZ, TPD52L2, FTSJ3, ECHS1, PLS1, RTCA, ALDH6A1, DNPH1, AFG3L2, FXR2, IDH2, NIT1, CFDP1, SERPINB6, SNRPB, CNOT3, CLIC1, PSMB2, ARHGEF18, CBX5, PYCR2, GSTP1, GBP1, CMAS, GMPPA, MRPL17, FTH1, PELP1, CCDC86, HNRNPAB, NASP, LRRC40, PPAT, PDK3, MFAP1, RPS6KA1, PPID, GZMH, LRCH4, ATP5PB, USP10, ACO2, MCTS1, DNAJC7, LIG1, VARS1, CLIP1, BOP1, PPP5C, COMT, SNRPE, FHOD1, TIMM44, ACAT2, TOR1A, ENO2, HIRIP3, RANGAP1, PHB1, TRMT1L, LRRFIP2, TRIM21, ECHDC1, DIMT1, DAZAP1, LMNB2, UNC45A, POLR1C, SERPINH1, TXNL1, MRPS22, SELENOH, NUDC, KPNA3, DDI2, SNRPG, HSDL2, PDCD11, TKFC, BLVRB, CLNS1A, HDDC3, HYOU1, ISOC1, RPLP0, SEC13, NOC2L

Column: pone.0007906.s008.xls-XRAY_undetected_proteins-Gene_Symbol
Caption: **Table S6**  (1.37 MB XLS)  Click here for additional data file
Genes (1038): ANP32A, NME1, HDHD3, H1-3, IMPDH2, TOMM34, PGK2, SDCBP, TECR, PGRMC2, LONP1, CCAR2, EIF3B, EEF2, MDN1, H2BC12, HBA1, MDH2, TSG101, CLPX, CAMK4, HCLS1, CCT5, RAP1A, DUT, USO1, PCBP2, PYM1, HAT1, TMCO1, RIPK1, CSTB, SH3KBP1, ELOC, ACTB, BIN1, RAD21, IARS2, FNBP1, NIPSNAP2, RTRAF, DARS1, DYNC1I2, NOL6, AHSA1, LSM7, TXNDC12, TSR1, TXNDC17, TSC22D4, KPNA2, TMA7, SFXN1, NOC4L, NIFK, CHCHD2, EEF1E1, ACAP2, NCAPD2, CISD1, HOOK3, RPS10, RPL10, CNN2, ECPAS, TUBA8, EPRS1, EDF1, GCN1, CAPG, TPP1, TMEM43, CPNE1, UTP4, ACTR2, ITGA2B, HSPA2, HNRNPH2, RPL36A, RFC4, APOC3, UBTF, CWF19L2, PDIA6, PNO1, PHB2, SDR39U1, PSMC2, ZNF638, SH3GLB1, SEC16A, FYB1, HMGB2, EIF4G1, BLVRA, RPS4Y1, SMARCD2, CARHSP1, EEF1B2, DHFR, ATP5F1C, CPT1A, RPS4X, SMARCE1, AGAP2, SUB1, PEBP1, SUPT16H, PDLIM2, GCDH, G3BP1, SF3B3, PCNA, CAPN2, SF3B5, ACTA1, TRAT1, OTUB1, COL11A2, CSTF1, PZP, RPS6KA3, PLEC, RPS21, PTBP3, STOML2, SRP54, TAF15, AP1G1, GZMK, PRPF40A, ATP5MG, GATD1, LTA4H, LDHB, DECR1, H4C1, ITGB2, AKR7A2, LGALS3, STAG1, CTSW, GIMAP5, RCSD1, CAPN1, MCM5, HBB, PFDN6, RPL31, POP1, CARS1, ESYT1, PNPO, TLN1, DDRGK1, THBS1, APEX1, PGM2, H2BC5, SPTAN1, SAMHD1, GNAI2, PDIA3, MKI67, TMED10, TYMS, CD81, HSP90AB1, TKT, UBXN6, TRAP1, GIMAP1, SART3, PSMC5, LMNA, U2SURP, EMC1, ZC3H18, KRR1, LHPP, EIF4A2, ARRB1, ANXA2, CDKN1B, GAK, PSMC4, CNPY3, INPP4A, IPO7, RPS11, ACSL4, BID, NUP54, FERMT3, CTH, SPN, ALDH5A1, PRDM10, ETS1, MYH14, ARIH1, EIF5B, DNAJC9, CZIB, HDGF, FAM162A, OLA1, TEX10, LIME1, TRMT10C, SEC23B, TCOF1, IRF4, PF4, RHOG, PA2G4, DDX52, TMX4, TIMM13, CD3E, KGD4, DENND1C, PGM1, YTHDF2, SEC22B, NPC2, PGAM1, CFL1, IKBKG, TRIP12, TOP2B, TARS1, TK1, CAP1, SMC3, CAMK2B, DBNL, DDX17, GRAP2, ACADS, FLYWCH2, COPB1, TOP2A, GRK6, RPL27A, NUCB2, EIF3E, PAICS, MCM7, PLEK, PFN1, CAPRIN1, NUP155, CISD2, CLK3, GLUD1, HNRNPK, PPP3CA, CGGBP1, PHIP, XPOT, TFRC, H2AC6, RPL35A, ISOC2, EIF3F, RPL18, TOMM70, BCAT2, GTPBP1, DDX21, CCT2, NUP153, ARF4, DPYSL2, S100A9, SF3A1, ASAH1, CYRIB, MAP4K2, DNAJA1, ERAP1, PIP4K2A, RPLP2, VAV1, PRKACB, DSP, ACTG1, DEF6, PIK3CD, ALDH9A1, PPP1R8, PFDN4, HSPH1, TF, CNBP, GSPT1, HSPD1, SASH3, PRF1, RASGRP2, DCP1A, CCT6B, NUDT21, AKAP13, XPO5, TAPBP, MTHFD1L, TCF7, PPP1CB, COPS4, TRRAP, FLOT2, REL, RPRD2, WDR74, GUSB, LCK, MYO1G, SPTB, ACTR3, A2M, RPL32, RPA1, HADHA, BIN2, LUC7L, SUGT1, DSTN, NFATC2, GALT, QRICH1, CRYZ, ATF7IP, TSLIG2, HNRNPA1, SURF4, SHMT2, ANXA6, ZZEF1, ZC3H11A, TATDN1, POSTN, TNPO1, AARSD1, GTPBP4, LDHA, HDAC1, RAB27A, ANKHD1, DNMT1, SKAP1, PARP1, NEU1, DOCK2, NEFM, SUMO3, LBR, SETDB1, HACD3, EIF3H, PITPNB, ADNP, GMFG, PHYHD1, HK2, MACROH2A1, CHMP5, CCT6A, FYN, COX5B, MSH6, WDR82, UBE2V2, GART, DOK2, HAGH, COX5A, ARPC5L, PPOX, ME2, PTK2B, H2BC11, CHD3, ADK, NFKB1, DDX19A, DHX38, PFDN5, EEF1A2, VDAC1, PTGES2, HSP90AA1, DEK, NAXE, CASP8, PACS1, MCM2, NOB1, PDLIM1, RSL1D1, NUP93, PGLS, PXN, RAB8B, OAS2, SLCO5A1, CETN2, CBR3, CD247, MANF, KRAS, ARFGAP1, SLC25A6, UBA5, RPN1, PTPN6, NHERF1, MIF, ROCK2, RGS14, INPP5D, SCRN1, TNIK, CREB1, STAU1, RPL10A, YTHDC2, RPL11, ELP2, DIAPH1, SNRPC, ADD1, PDS5B, CARMIL2, HNRNPA3, H2AC11, CRLF3, OAS3, XPNPEP1, PSMD11, KIF21B, SAMD9, GLS, ARFGEF1, SRSF4, DOCK5, CD8A, FAM107B, LPCAT1, KIF2A, CEBPZ, PPP1R18, H2BC14, ADRM1, PSMB7, LAMTOR5, SEC24B, GMIP, UAP1, GP5, LSM2, PFKP, ASPSCR1, CSE1L, EIF4A1, DCTN2, H2BC9, PPP6C, HSPA8, SEC61A1, H2BC13, CD69, NUMA1, CENPB, ALDH18A1, RPS3A, MIX23, IMMT, SBF1, SRI, DNAJA2, FLAD1, OXSR1, SGSH, OSBPL8, SMC4, TRIM28, EIF3J, PLG, TWF1, DES, PKM, GC, PSMA6, SDF2L1, EFTUD2, THYN1, CASP1, RPS2, NPM3, ATXN2L, PTGES3, PRMT1, EIF4A3, KPNA6, GMPS, NUP43, WDR44, ITGAL, ATP5MF, MCM6, NARS1, CLTC, MTHFD1, THUMPD1, MRPL37, RNF213, MAPK14, MCM4, LAP3, PUF60, ANXA11, SH3BP1, ATP5F1A, THADA, ADD3, POLR2J, ARHGDIB, MNAT1, PPP1R12A, LCP1, TUBB, ARPP19, DGKZ, PABPC4, ACTN1, PRKDC, TUBB4B, RPL9, FGB, HDGFL3, APMAP, VPS13C, HUWE1, GLRX3, TES, CAVIN2, BRD2, KRT5, PIK3R1, GNAQ, RPL34, RAD50, PSMC3, STIM1, ARPC3, EIF3I, POLD1, PRKCA, C9orf78, ANXA1, NEB, PSMD1, HNRNPR, DYNLL1, SCAMP2, EZH2, H1-2, MACF1, CPSF2, AK3, LMAN1, RPS6, MEMO1, NUP205, HSPA4, EPB41, EEF1G, PPP1CA, EIF4E, S100A4, AKNA, SNX9, CRKL, EIF1B, RRM1, ITIH2, RELA, NDUFA13, CHMP7, COPG1, DDX50, AHNAK, PEF1, SCAMP3, S100A8, IL16, HMGCS1, SSRP1, SERPINB9, SEBOX, NDUFS6, EIF3K, SGPL1, BRAT1, RAB1A, INTS3, RAB1B, HNRNPF, TUBA1C, MYH7B, CCDC88B, SLTM, ACLY, ILF2, STK4, NDUFS7, VIM, RPS6KA5, APOLD1, EIF6, ARID1A, TERF2IP, RPL30, S100A10, PHGDH, TPT1, CARM1, PUS1, NAMPT, PSMD6, AGA, SOD1, ELAC2, PLRG1, PURA, H1-6, PSMC1, SIPA1, STAT5B, UBA3, MMRN1, LIMA1, PGD, BCAS3, GZMB, EIF3M, TTC1, GPI, SLIRP, NMD3, GIMAP7, PPWD1, SNRPF, RAB10, RNASET2, PCYT1A, TUBB6, IDI1, PKLR, ANXA10, EPHX2, ENO1, BAG6, HNRNPUL1, PSMB4, GIT2, GSTK1, RPL13A, SUN2, PLEKHG1, INTS4, UBLCP1, RPS24, NDUFB9, RPL35, PAXX, NAA10, BCKDHB, PPP1R14B, SMC1A, NOLC1, SUPT5H, PSMD12, MSH2, BRPF1, ARHGEF6, AP3D1, GIMAP4, CRTC3, FLNA, FGA, LARS1, THEMIS2, AFP, GNL3, WASF2, LIMD2, STIP1, METTL3, SLC25A22, SNX2, NHP2, CCT4, MBP, UBE2L3, PRDX5, SH2D1A, ACSF3, LAGE3, HACL2, CCT8, WDR3, STK3, DOCK8, OAZ3, RPS27A, CDC27, MGMT, PYCARD, UFC1, IQGAP1, PHC3, ALB, BCL11B, SEC24C, NCK1, HLA-A, DOCK9, ATIC, ACOT1, GRSF1, SEC31A, NCKAP1L, CHAMP1, TUBGCP3, FKBP4, NUBP2, IPO4, H1-5, H2AZ1, EIF2S3, RASA2, PTPRCAP, DDX5, RAP1B, NAT10, NECAP2, RAB7A, BIRC6, IQGAP2, WARS1, RPS15A, VPS4B, PRPF8, EHD1, H1-4, U2AF2, RFC5, PUM3, NAPA, PTCD3, HSPA5, P4HB, CLASP2, CTPS1, MTHFD2, PCBP1, LRPPRC, FLNC, INPP4B, LMNB1, DPYD, RUVBL2, USP4, BYSL, KYAT3, ANKZF1, JUNB, GOLGA4, TMPO, MECOM, PPBP, BCAS2, SPTBN1, H1-10, STAT3, WNK1, ISG15, FASN, ARF3, GNL2, TM9SF3, TTC4, USP19, ZFR, HSPA9, ARHGAP25, TRIR, GOT1, DTX3L, TMEM109, CCT7, HDAC7, MDH1, PSMA4, MSN, KPNA4, TUBA4A, RALA, NFKB2, EEF1D, ATP5F1D, ARHGAP9, UGP2, PTRH2, TNFAIP3, BZW1, MYO1F, NDUFA7, ARPC1B, MCM3, GDI2, MRPL50, GBP2, ASNS, USP7, KRI1, OGT, MRPS7, GSTM1, CLINT1, TTLL3, TIA1, SCAF4, ATP1A1, TPM4, USP39, SAR1B, LUC7L3, WDR12, ITGB1, MAN2C1, TGFB1I1, API5, RGS10, PSAT1, ACTN4, CAT, H2BC21, PPIA, MMS19, PABPC5, BCL2, ALDOA, FLOT1, KPNB1, SH3BGRL3, SLC25A5, TPM1, RPS7, PGAM2, UTP14A, NRF1, ERAP2, PRRC2A, NAA50, CAMK2D, YBX3, DDAH2, CTSD, DRAP1, SLFN5, SQOR, PRP4K, GTF2F1, EIF2S2, UBR5, DDX3X, ATP5F1B, KPNA1, CAPZA1, XPC, TRAF1, ANK3, SF3B2, H2BC18, FHL1, ARL6IP5, ANKRD44, PHF3, RPN2, GBA1, LSM6, ZNF512, SLC3A2, DDX56, SCAF1, PRDX3, ARF1, G3BP2, LCP2, UBAP2L, ATP2A2, ILKAP, TMSB10, FLI1, RPS13, RSF1, EIF4G2, DAP3, EIF3L, KYAT1, RPL18A, RANBP6, SCAF11, RIGI, IGL, OSTF1, GSDMD, GAPVD1, DDX18, AAAS, SP100, PRRC2C, AAK1, NOC3L, TUBB2B, PSME1, PSAP, MOB1A, POLA2, MOB1B, ANXA5, MPO, BPNT2, TBC1D10C, ATP5PD, APBB1IP, HPRT1, ATAD2, MCMBP, EXOSC10, RPL12, SERPINC1, CLIC3, PEDS1, GZMM, AARS1, H2AC1, PPP1R7, EPS15L1, NT5C, ITGAM, RPS3, NDUFB10, HMOX2, DBR1, MRPS31, CAD, SLC1A5, ATP2A3, PRCC, UMPS, XPO1, SCAF8, NSUN2, RPL8, UBA1, MPHOSPH10, PPA2, ASCC3, SYNE1, FDPS, PRCP, HSPA1A, NAAA, IARS1, CSNK2A2, CLN5, APRT, AGO3, HEXB, SERPINB1, WDR36, EPN1, F13A1, RPS4Y2, CHD8, PPM1F, CSRP1, TUBB3, PTPRC, RPL3, CD5, RPS20, NDUFB4, RAN, PEA15, GOLPH3, PRMT5, TRADD, H2BC3, RDH11, SRSF2, SEPTIN10, CYC1, CORO7, GEMIN4, DDX3Y, FGG, YARS1, IL4I1, RPL7, IFI35, BLOC1S5, FBP1, MYO18A, NAP1L1, UBA7, TICAM2, RPF2, SF3A2, BKGD, SEPTIN7, ALDOC, HMGN2, P4HA1, SH3BGRL, PPA1, CAB39, ABCD3, CYLD, RBM25, RARS1, LARP1, CAPZA2

Column: pone.0007906.s008.xls-XRAY_not_predicted_proscripts-Gene_Symbol
Caption: **Table S6**  (1.37 MB XLS)  Click here for additional data file
Genes (312): PSAP, DPYD, DEK, P4HB, DDX50, HDAC1, CAPZA1, ME2, HK2, MKI67, EEF1E1, PA2G4, FYN, HUWE1, AARS1, CLK3, TOP2A, API5, HSPA9, NFKB1, XPOT, MCM4, MANF, DSTN, MTHFD2, ATP2A2, NUP93, DCTN2, PHGDH, PGM2, ATXN2L, IPO7, STAU1, ACTR3, NFKB2, EIF2S3, NDUFA7, NUP54, CAP1, STAT3, GIT2, PRPF40A, CAPRIN1, DDX18, UTP4, ATAD2, MTHFD1L, PUM3, EMC1, DARS1, ECPAS, CSTF1, WARS1, FAM162A, EIF4A3, CCT8, ARPC1B, GMPS, PIK3R1, PDIA3, LTA4H, ENO1, ASNS, PRRC2A, NUP43, NCKAP1L, FLOT1, GZMB, KPNB1, UTP14A, PEA15, GNL2, CCT2, HMGN2, MCM7, HPRT1, PSAT1, RARS1, PARP1, TRIP12, NARS1, CSNK2A2, PSMC4, SMARCE1, ALDOA, AAAS, CSE1L, ARPC5L, MCM6, PEF1, APEX1, PABPC4, SMC4, ACLY, IMPDH2, CARM1, RDH11, BAG6, IARS1, CTPS1, AK3, EIF4E, MCMBP, ACTG1, MCM2, DHFR, SUGT1, EIF5B, CLPX, HDGF, ADD3, RPF2, NIFK, FLOT2, AP3D1, COPB1, TUBGCP3, CCT4, IARS2, H1-2, NAP1L1, NUMA1, HMGCS1, CPSF2, GART, CYC1, AKR7A2, CRKL, H1-10, MRPL37, LBR, NDUFB9, LIMA1, SLIRP, H2AC6, HACL2, KPNA2, HNRNPF, CCT7, LAP3, PAICS, MRPL50, FYB1, LDHB, COPS4, NME1, CLASP2, PGM1, HSPH1, LIME1, CAPZA2, BCL11B, MSH6, ADK, IQGAP1, KIF2A, CTH, PLEC, PRMT1, PFKP, ATP5MF, HSPA2, HSPA4, MCM5, EXOSC10, LMNB1, CD5, MRPS7, VPS13C, HAT1, CORO7, ALDH18A1, MTHFD1, PDIA6, HSP90AB1, ACTN4, CLTC, ARFGAP1, MCM3, DUT, PGD, NSUN2, MYO1F, ITGB1, INTS3, U2AF2, C9orf78, SURF4, AHSA1, ARPC3, ANXA11, HDAC7, HSP90AA1, PITPNB, NOC3L, PXN, MSH2, UBTF, GSPT1, BPNT2, HSPA1A, LGALS3, ILF2, SYNE1, BKGD, NCAPD2, NHP2, SLC3A2, YTHDF2, ATF7IP, TAF15, EIF2S2, FASN, CHMP5, IPO4, BCAT2, CHD3, PFDN6, MDH1, NUP155, DOCK5, IRF4, IMMT, NAT10, GLS, A2M, LARS1, ABCD3, ACTB, HOOK3, ANXA5, ANXA1, HNRNPA3, LMAN1, LARP1, KPNA1, H2AZ1, GBP2, CSTB, CCT5, ATP5F1C, PCNA, CHD8, DNAJA1, DBR1, PKM, EIF4G1, LSM6, CDC27, PPP1R7, GPI, MAPK14, IL4I1, ATIC, XPO1, ADRM1, GDI2, EPRS1, HMGB2, BZW1, CNBP, GTPBP4, RGS10, YBX3, ARF1, DYNC1I2, FDPS, FKBP4, AGO3, CCT6A, DDRGK1, MDH2, CARS1, NMD3, TMCO1, GRSF1, EFTUD2, NEU1, NAMPT, CHAMP1, LCP1, PFDN4, LDHA, PCBP1, LRPPRC, GOT1, EZH2, G3BP1, TSG101, NAA50, FNBP1, MGMT, CAPN1, DDX21, LONP1, COX5A, ACSL4, ATP5PD, LAMTOR5, NUDT21, HSPD1, NDUFB4, ATP5F1A, GEMIN4, TCF7, CAMK2D, P4HA1, DOCK9, ANKZF1, TSLIG2, GNL3, DDX52

Column: pone.0007906.s007.xls-AS_valid_candidates-symbol
Caption: **Table S5**  *XRAY T48/T0 exon call - direction of splicing change, activated vs control. *RNA Seq T48/T0 exon counts (3/3 samples)* - change in exon counts, activated vs control. *Functiona prediction - Proteins aligning or not aligning to the probeset. If the probe set is downregulated, then the probeset is expressed more highly in the control group. For example, (−)AA:1000(xxxxxxxx)→ 1200(xxxxxx) indicates that the shorter protein, with 1000 amino-acids is increased in the experimental group. If the probeset is upregulated,(+)AA indicates that the corresponding protein isoform is expressed more highly in the activated group. (−)alt-X-terminus indicates that the shorter isoform has a shorter terminus portion. (−)microRNA-target indicates loss of predicted microRNA binding sites. *uniprot-Ensembl feature predictions - Protein domains or functional regions increased (+) or decreased (−) in the experimental group. *Ensembl overlapping domains - reports overlaps between the identified probesets and the functional domains from Ensemble InterPro IDs that have either direct (indicated by (direct), complete alignment) or indirect (indicated by (indirect), partial overlap, typically occur in the gene introns) alignment between the probeset and domain genomic coordinates.(0.10 MB XLS)  Click here for additional data file
Genes (31): TUBA1A, UNC45A, IL17F, SIGLEC1, CDC42, NLN, GZMB, TNFAIP3, CDCA5, ING3, CLASP1, NCAPD3, ZDHHC9, NAB2, RBBP6, OXNAD1, AHCY, KIF4A, SLCO4A1, CREM, TIMM50, STRADA, NFKBID, SLC25A3, CSF1, RECQL4, CDC27, HSPA14, POC1A, RUNX1, CHD4

Column: pone.0007906.s007.xls-AS_valid_candidates-Genes
Genes (29): CREM, RECQL4, SLC25A3, ING3, AHCY, UNC45A, NFKBID, NCAPD3, OXNAD1, SIGLEC1, KIF4A, NLN, CSF1, CHD4, STRADA, NAB2, RUNX1, SLCO4A1, CLASP1, TUBA1A, CDCA5, ZDHHC9, GZMB, IL17F, POC1A, CDC42, TIMM50, CDC27, RBBP6
